Paper: PMC10275365
Gene lists read by software from the paper's tables and supplementary files (Rummagene). Names were converted to human gene symbols, whatever the organism studied; row order is not kept.

Column: fimmu-14-1151194.pdf-2-Unnamed_0
Genes (5): C1QBP, CD44, HYAL2, TBP, HYAL1
